Paper: PMC10264249 (part 1 of 3)
Gene lists read by software from the paper's tables and supplementary files (Rummagene). Names were converted to human gene symbols, whatever the organism studied; row order is not kept.

Column: 41587_2022_Article_1551.pdf-4-Unnamed_0
Genes (10): SPI1, CREB1, USF1, E2F6, MYC, REST, ATF2, RELA, NFYA, MAX

Column: 41587_2022_Article_1551.pdf-11-TBX18
Genes (16): MYB, TULP4, ARID1B, POU3F2, L3MBTL3, TCF21, FOXO3, TBXT, ZBTB2, TFB1M, HSF2, HEY2, NR2E1, ESR1, PRDM1, LIN28B

Column: 41587_2022_1551_MOESM3_ESM.xlsx-Table_S2a-Unnamed_4
Caption: Strand-seq library preparation could represent a readout to allow functional characterization of SVs (Fig. **1**)  Supplementary Tables 1–17
Genes (1204): THEMIS2, TBX1, SHB, SLC4A4, KMT2C, SEMA3A, MET, FAM219A, CERS4, EXT1, MYO1B, RAD9B, CRACR2B, CCDC80, FADS2, PLCXD2, AREL1, C1orf159, PDLIM5, HEATR5B, FN1, TEX2, MECOM, RHBDF2, TRAM2, RHEX, DZIP1, ADAMTS12, PGM5, WDFY3, PACS2, ABI3, LMO7, EPS15L1, SUGCT, GNG12, VCAN, PHYHD1, ACVR2A, ZNF490, NUTM2F, THBS1, ST8SIA4, EVPLL, PDIA4, UVRAG, LGALS9C, RMI2, HDAC9, UBE2QL1, EHMT1, CCDC88B, PTPN6, MAGI3, KCNK3, MAP3K13, RNF169, CELSR1, FRAS1, POTEC, MYH9, AKR1D1, COL5A2, ANKLE1, TMOD3, DVL1, NUCLEOLIN, MARK4, DOCK6, LSR, ABCA7, OPA3, DDAH1, PEBP4, DTNB, NCK2, SYNJ2, IRF8, SRGAP1, MFNG, A4GALT, SSH1, MCC, SNX25, LRRC14, PLEKHG6, PLXNA2, TCF20, MCOLN2, NLRP6, GPR157, DNMT1, PSD3, NCLN, SIN3A, GABRB1, PSMA8, NUAK1, THSD7B, ITGAL, CARD11, TRIM58, WNT10A, GFOD1, SHH, PIGX, NUDT3, TSPAN5, WWC2, LOXL1, MYO9B, PI4KA, PKD2L2, SCHIP1, FAM135A, RBP1, ITM2C, KBTBD11, BMPR1B, ZSWIM7, PPP1R9B, COL4A2, NHS, SVIL, ETV7, GPCPD1, NFATC1, CNOT10, IL17RA, FAM53A, P2RY8, COX19, CD27, FDXR, RUNX2, BTG4, IQSEC1, CLEC17A, STXBP6, ZNF627, RAVER2, TAC3, P3H2, PHTF2, ANXA2, UBE2L6, SMCO4, TTBK1, CASZ1, NR2F1, AMOTL2, RADIL, KLHDC4, TMC8, SLC37A1, IFNLR1, PIK3CD, GAS7, TG, SYTL5, FLII, SELENOT, SLC35F2, LCP1, PDPR, SMC5, AFAP1, MITF, STK10, ATP6V0A2, LCK, PLEKHA6, PARD6G, TFRC, NCKAP5, PRMT1, WWC1, CD274, LRRC47, ZNF140, NPIPB15, CEP112, PLEKHA5, ASAP1, ZNF169, NFKBIE, PRR16, NLGN1, RAB8A, TTLL10, TUBA8, GPR153, TMEM198, CSNK1G2, CORO6, HDAC1, CD9, ITPRID1, LGMN, NUDT4, FLT3, BRMS1L, SMAD6, THAP3, HOXA9, FGR, PLPP3, TVP23C-CDRT4, ARHGAP5, CHLSN, KIF7, CEP43, TPD52, TFPI, KPNA2, SMARCA2, APOBEC3G, P2RX1, TCTN1, JAKMIP1, PDE4B, NRXN2, SORBS3, NR1H2, CAPN2, LRP1, SCUBE2, RIN3, CDC42BPA, SCARB2, ANKRD24, TCF3, ZNF506, TEX14, CCNE1, CNTNAP3, STK40, GSTM2, TMEM255B, TMEM94, PHLDB2, SMURF2, UBE2E1, GP6, RAD18, SBF1, FAM120B, PEX26, IMMP2L, SH3RF1, CHRNA6, ACADL, GMCL1, PIP4P2, N4BP3, MGAT3, HVCN1, BICC1, SNX8, MAP4K5, SH3RF3, USF2, MSLN, DENND2D, HERC1, KRT7, RCC2, MPPED1, CFLAR, TOM1L2, LRRC34, DENND6B, MYL5, KREMEN1, IKZF2, DCLRE1C, CELF5, MBOAT2, TJP1, TTC7A, CYBA, DKK3, TPD52L1, WDFY2, STEAP3, INO80C, SEMA3D, MMP17, DGKQ, NFKB1, CALCOCO2, ZDHHC7, DSTYK, POTEI, DOHH, FOXN3, FOSL2, RHOH, CAMSAP3, PIGT, MROH1, RPS9, ECHDC2, F3, WDR20, WWOX, SATB2, ZNF318, AK5, APOBEC3D, SIGIRR, CDH2, FHL2, ZNF705G, PXDC1, LMTK3, KIF6, RFTN1, FSIP1, PCDH9, PTK2, RIMS2, PTPN14, TRAF1, NPIPB2, POLRMT, CLSTN1, NDST1, EFNA5, METTL8, IFI35, NLRP7, LAMB1, ADORA2B, PRKCI, RETREG3, TYW2, ADAMTS4, FBXL13, PPP1CC, INPP5B, DHPS, VAPA, ENTPD4, DPY19L4, MAD2L1BP, TTLL1, PLAG1, SUSD6, RLF, ARHGEF10L, LRIT3, GATA3, RTN2, DCAF15, RDH13, PVR, BCL11A, GAS6, SCD5, MASTL, SLC51A, DAAM2, ADAMTS13, SLC2A4, PCLAF, PRRG4, PSD4, RAB4B, SREBF2, SNX10, STAT3, PLEKHG3, LMTK1, CEACAM21, AZI2, EPG5, MEIOB, CCDC85A, LEPR, FCMR, PRX, PIK3C2G, MAPRE3, FPR3, SFMBT2, CRTC3, PIP4K2A, SPTBN1, WNT5B, KCNK1, MSH6, GCDH, UBE2N, SNRNP27, MLLT6, MAP3K5, KLF13, LOXL3, ACAD10, SLC16A14, GRB2, TOMM40L, MCRIP2, TLE1, MTMR14, POTEJ, CTRB1, LY75, CRYZ, CDCP1, CD82, ARHGAP28, ALDH1A3, IRS2, ZSWIM6, FGF2, ESPN, TRAF3, HAVCR2, HDAC4, EPHA3, ZFPM1, STK39, CHST12, PLD3, PRDM2, FAM13A, ARHGAP29, EPHB2, UBE2O, ITGA1, RBM38, CORO2B, AHRR, DEF8, ADORA2A, TRAF2, ELAVL1, MTDH, ZNF398, CYB5R1, TLE4, ALS2, CNR2, ZNF778, SEMA4D, MYBL2, TEAD1, PRKCA, MORC4, SEPTIN3, ARHGAP45, CD74, RBM47, MOK, PILRA, GPR141, BIK, APBB2, IL40, AGMAT, TBC1D2, TGFB2, REXO4, DYNLT2B, SLC6A6, ZCCHC7, MYO10, RALGDS, TNS1, TENT5B, GDI2, IRF4, THSD7A, SIRPB1, ARID3A, IL12RB1, NEURL4, PHOSPHO1, ANKRD33B, DENND1C, TBCD, COL4A1, ITGB1, HPCAL1, FMNL1, PRKCD, SLC25A42, RBMS3, OR11A1, LAMC2, SDC2, RNF168, WFDC9, ATP8B3, EFHC2, SERPINH1, TMEM161A, ST3GAL2, LOXL2, DAB2, STAT5A, SAMD13, KIFC3, DYNC1H1, CCBE1, KDM2B, FGD4, LRP11, PREX1, NECAP1, BRI3BP, POTEM, KDM4B, TNFRSF1B, INSRR, TIPIN, AHDC1, PTPRJ, USP28, TTC28, ELK3, TLE2, SEMA4A, ALCAM, SEC14L1, COL8A1, ESM1, LCE1B, MOB3B, IL3RA, ZSCAN21, CLSTN3, SPARC, CBX7, ATP2B4, TUBB8B, DENND1A, BBS12, DUS2, FOXO3, PPARD, PRPF40A, SNED1, LTBP2, TXNRD1, IGFBP7, AGPAT3, EIPR1, BAIAP2L1, KCNT1, HLA-C, RASAL3, UACA, TMC6, STRA6, MAGI2, PBX4, TMED8, TSPAN9, SH2D7, MCM5, CD300A, DGKZ, RNF213, PCNT, PIP5K1C, FYTTD1, DHX37, ABCF2, TESK2, EXOC6B, KCNH7, RASSF8, NEDD4L, ITGB5, GSTM1, TRAPPC9, TSKU, SYT1, ARHGDIB, RAI14, SCAMP2, ATG16L2, SPATA32, VWCE, ADAP1, SNX19, FIRRM, PTP4A3, COQ8B, MAP4K1, ITGB4, PTPRU, ANTXR1, MELTF, CASR, RNF135, WIPI1, TAF1A, SLC15A4, ZNF20, FSTL1, S1PR4, DGLUCY, CDC42SE2, CFAP298, ACTN1, MRNIP, SH2D4A, ACO1, PRKAR1B, NUCB1, SNX29, ZDHHC14, RRBP1, HJV, KANSL1, ABLIM3, VAMP8, COL12A1, BABAM2, PITPNM2, RGS19, CRIM1, VIT, FCHSD2, ZNF512B, KRT80, ANKMY1, PAX5, STEAP1B, FCHO1, GLI2, SGIP1, BCAR3, STAT1, RRAGC, PDE5A, UNC13B, ZNF474, ELMO1, PDGFRB, MEF2C, FGD3, SLC27A5, CAV1, IL4I1, TGFBI, WNT6, RNF144B, CD22, YBX2, GLI3, SLC26A1, LAMB3, HMCN1, BAIAP3, CDHR5, HLA-DRA, INPP4A, SPATA6L, TMEM131L, GRK2, CASP6, PARVA, ELAVL3, TMEM115, GABPB2, PIK3R5, RUNX1, MALL, PITPNC1, FBXL7, ZNG1F, EBF1, ATP8A1, TBC1D3H, HSH2D, CACNA2D1, ARHGAP35, FAM174B, CNTNAP5, DPYSL2, EMP1, HS3ST3A1, LAMP3, ELF1, HEBP1, SLIT3, ARHGEF7, SART3, HOXC4, C1orf198, BCAT1, RABL6, SOCS5, RBM33, VANGL2, PDE4A, TNPO3, SHLD1, TNFRSF8, KLK1, ZNF347, TBC1D9B, ARPC3, DHTKD1, AK4, ANO6, HERC3, DENND3, ABCA13, FBLN1, BLK, EVC, ADGRG6, SEMA3F, MDGA1, WDR76, ALX1, GLDC, SDC4, MEI1, FAM117A, EFHC1, MEIS2, LAMC1, ZNF141, KLF7, CPOX, JAK3, FRMD5, ANXA8, ZNG1A, BAIAP2L2, RASGRP4, ZFP90, ZBTB7C, ANXA3, LPAR1, ING3, SLC23A2, UPK3A, JAML, DGKD, ASAP2, SUMF1, THRB, CHIC2, MYO5C, NUP210, RABGAP1L, ATP9B, ZFP3, KCNC3, ADCK2, SYK, AJUBA, MED27, SPATA21, FERMT2, ATG9B, TAPBPL, ITSN1, NOS1AP, ACTN4, ATXN10, PPP1R16B, WBP2NL, CFAP74, MX1, GLCCI1, TVP23A, ERMP1, NPC2, TGM2, SEC24A, LDLRAD4, ACY3, PSMD2, TPM1, CMC1, MLC1, NUB1, ZNF782, FARP1, CRMP1, ADIPOR2, EVX2, ZNF93, HIP1, HBS1L, TERT, ZDHHC22, SUSD3, RGS4, DEPDC5, PALLD, PLCB4, MICA, HSPA4, CASP10, RYR1, PGCKA1, CEMIP, GNG7, LMNB1, PRRG2, IGF2BP2, GALNT13, GATAD2B, AOPEP, ZNF304, DCLK2, URI1, QSOX2, RFC2, SAXO5, ACOXL, CACHD1, SLC15A3, CRLF1, ME3, PPARG, BIN2, IQCE, LGR4, SRPX, C9, KCTD10, MED15, RIIAD1, GRIN2D, TAMM41, ENPP4, RUNX3, MAP4K4, SLC2A6, FAM171A1, AIFM3, CDHR2, FBN1, GNAQ, RNF19A, LTBP4, ADGRB1, ARRDC2, ROR1, DENND2B, HLA-DQB1, DPYD, MYLK, SRSF5, TMEM187, NRP1, NTN4, MRPL11, SLC2A5, MAP2, DOCK5, ATG2A, HM13, NLRC3, CYB561D2, RASSF2, UTP25, FBXO32, GAK, INSR, BNC2, PARP10, MTSS1, FCGR2B, KCNK2, TEDC1, RSBN1, SMAD3, USP30, HCN2, SHC3, POU2F1, ZNF721, FBXO11, LTBP1, TSC22D1, FMN2, INSIG1, DZANK1, FOXO1, RPTOR, CCDC88C, PSMB7, NRIP1, FAT1, VASH2, RPGR, BRSK2, MRPL33, LPCAT2, CASP9, ZMYM2, SAMD4A, MBP, PPM1K, FLNC, STRBP, BEGAIN, RCN3, MYO1G, SH3BP4, DISP1, ALPK1, DNER, RELB, HCK, ATP8B1, LPAR5, EED, TP53BP2, CREM, LY9, TKT, POLR1B, MTARC1, C2orf76, PRKCB, EGFR, PIP5K1B, CNNM4, CHD7, RBPMS, DHRS3, ZFR2, USP46, TXNDC8, LMBR1, QPCTL, WDR90, DTD1, KRT86, C1GALT1, ERV3-1, CD226, MSRB3, VPS36, PERP, CCNG2, FBXO16, AKAP13, GOLGB1, RFX8, PRKRIP1, MINDY2, PACSIN1, RCSD1, NEK11, SP140, LRRK1, ARHGEF18, EPHA2, CYTH1, PARVB, DRAM1, LATS2, EPAS1, IFT22, GART, TCIRG1, MYO1D, ITGA6, AFF1, MAN1B1, MAN2B2, SPTB, NBEA, UBAC2, ANXA5, PRPF6, ZNRF3, ITGA5, CNOT12, SHCBP1, SPIN1, GRIN1, EXD3, ATP2A3, DVL3, DOCK2, C6orf89, SCN4A, ATP11A, DEGS1, KIAA1671, PRKAR2A, KIF1A, SEPTIN6, FANCA, SMAP2, NIPA1, TTYH2, COL28A1, RUBCN, TMPRSS9, COL16A1, ITGA2B, CBR4, SCAI, TICAM1, NEDD1, NOD2, BARHL1, EDIL3, CAPG, PTPRN, CDK11A, ZC3HAV1, RPS6KA1, KLHL18, MTA3, STIM1, IRAK3, IKZF3, FLNB, STAG3, SEMA3C, TGFA, SCAMP5, ITGB2, BMPER, ETFBKMT, LPCAT1, BTNL3, GPR137B, CHD5, FAM78A, SLC35D1, HMGA2, TARS2, ZNF618, AGAP4, FBN2, SCN8A, TNFRSF13B, SORL1, SLCO4A1, ZNF692, PPP1R13L, BCAS3, NGF, TMOD1, GCC2, TAGAP, ELF5, TEC, PTPRK, COL9A3, CENPX, RBPMS2, ZNF804A, TP73, IL10RA, RBFOX2, FNBP1, AXL, KMT2D, PDXDC1, NANOS3, ADAMTS15, PHETA1, BMP1, IL21R, STARD3, LYN, LRRC24, NCOA3, CCNY, RASSF5, GRIN2A, ANKH, MTAP, NIBAN2, MAP1B, MTCL1, ASMTL, USP40, CBFA2T3, RNF122, DUSP16, CA14, PIK3R6, AMOTL1, HLA-DPA1, ZNF787, PRPF39, TRIM16, SFRP1, KRT33B, RILPL2, PDE1C, NR3C1, CAMKK2, NPHS1, GRK3, JRKL, KIF13A, TTLL8, HSPA12B, KCNH1, SWAP70, REXO2, BICRAL, KCNS3, QPRT, ZRANB3, FOXP1, POU2AF1, LAT2, MAST4, ADAMTS9, CCND2, ITGA3, UBASH3B, NIPA2, IFNAR2-IL10RB, RNASET2, ARHGEF1, AIRE, CYP2A6, PCNA, SUB1, CCDC32, TBC1D22B, ACAP1, FMN1, MME, SLC20A2, BICDL2, ITGB7, RSRP1, ITGA2, HOXC6, ARHGEF28, APP, VPS16, FBXO10, OTP, ADAM9, JPH2, TRAPPC6A, SEMA5A, RAP1A, TLN2, VEPH1, TCEA2, PXN, BARHL2, UNC93B1, ZNF418, JSRP1, GM2A, FLT1, NPSR1, ACVR1, DLG1, PHLDB1, EVA1C, KIRREL1, RASAL2, PDGFC, GPI, APC2, ATR, RHD, NXN, EMID1, RPS6KA2, TRIO, PBX3, RAB11FIP1, UBE2D2, VAV2, ARL10, FBXO24, NOTCH2, GLIS1, CHN1, MCCC2, AGAP9, NPAS2, PXDN, PPM1N, MAST3, ANXA8L1, ZC3H6, ZYG11A, EFL1, DST, AMN1, ACSF3, CNN3, SIDT1, KCNT2

Column: 41587_2022_1551_MOESM3_ESM.xlsx-Table_S2a-Unnamed_5
Caption: Strand-seq library preparation could represent a readout to allow functional characterization of SVs (Fig. **1**)  Supplementary Tables 1–17
Genes (1206): RABL6, PTPRK, CHD5, RRAGC, ADGRB1, SHLD1, RNF168, TERT, TFRC, UBE2N, ZNF670, QSOX2, GRK2, TMC6, SNX25, ZNF418, RUBCN, CASP9, RPS6KA2, TUBA8, PGCKA1, CD274, DOCK2, BARHL1, ASAP1, DLG1, PDLIM5, ZNF705G, COL28A1, CCDC32, TTC28, PAX5, TEX2, TRAM2, RIIAD1, GSTM2, SUSD3, PILRA, CALCOCO2, PIP5K1C, PIGT, TCIRG1, FLNB, LATS2, KANSL1, RRBP1, HSPA4, IRF4, KLHDC4, SLC15A4, SH3BP4, CELF5, ARHGAP28, PLAG1, PDXDC1, RUNX1, UBE2QL1, PTK2, SCHIP1, WIPI1, RIMS2, FAM13A, DENND3, BARHL2, MCOLN2, ST3GAL2, NLRC3, ADORA2A, PDGFRB, TNFRSF1B, INSIG1, TRIM16, PRKCB, HOXC6, ACADL, IL4I1, TTLL1, TLE2, MAN2B2, FOXO1, IGF2BP2, PDE5A, DSTYK, RAB11FIP1, IRAK3, USP40, ABLIM3, WNT10A, MARK4, NFATC1, TMEM187, HDAC1, NECAP1, PKD2L2, EMP1, PPP1CC, CBX7, INO80C, TMEM255B, PPARG, LAMB3, ELAVL1, INPP5B, SEMA3F, CSNK1G2, SEMA4D, URI1, BBS12, DHPS, ZNF304, PALLD, DYNLT2B, LMTK3, N4BP3, GMCL1, TOMM40L, FGR, SNX19, FOXN3, PHLDB1, ITSN1, PTPRN, UBE2D2, PDIA4, LTBP2, CDC42SE2, NFKB1, FAM219A, RGS19, RNF213, PSMB7, JAKMIP1, EXD3, ZNF141, PRPF39, RBPMS, FPR3, CAMKK2, RASSF5, DVL1, ADAMTS13, MAPRE3, EVC, MROH1, MYO10, JRKL, KLF13, ACY3, FAM174B, MAST4, ENPP4, MYO1B, PARP10, GPCPD1, TXNDC8, RASGRP4, MORC4, PIGX, SCD5, AGMAT, PRSS50, COL4A2, ANKMY1, YBX2, RNF122, ELK3, ACTN1, NUCLEOLIN, NUTM2F, PITPNC1, BRSK2, TTBK1, POTEI, LPCAT2, TVP23A, RFC2, AKR1D1, CHIC2, CASZ1, FBXL13, MEI1, PITPNM2, KCNK1, NIPA1, TAC3, HBS1L, DKK3, ZNF627, EPAS1, C2orf76, PDE4B, STAT5A, SNRNP27, TRIM58, SH3RF3, AKAP13, RPS6KA1, DRAM1, LAMC2, APC2, SFRP1, FLT3, MTA3, GRK3, TNFRSF8, RSRP1, NOS1AP, ABCF2, RPTOR, SCN4A, ITGA6, TRAF2, UBE2E1, BNC2, LDLRAD4, TNS1, GABPB2, BTNL3, SHB, TKT, INPP4A, FSTL1, CRACR2B, MEIS2, C1orf159, GNG12, POLRMT, FGD3, LRRC34, RBM33, RYR1, TJP1, NUP210, PRDM2, NUAK1, HSH2D, ITGA2B, FAT1, CHN1, SIRPB1, REXO4, SPTB, RAVER2, FAM135A, NUDT4, VAPA, ABCA7, NIBAN2, ARHGAP29, CYBA, STK40, PTPN14, SMARCA2, HLA-C, NR3C1, TSC22D1, KIAA1671, EFHC1, STK39, DTNB, CACNA2D1, SBF1, NANOS3, ANKRD24, RAD18, DST, FGD4, FBXL7, PPP1R16B, BICDL2, ITGB5, KIF13A, SAMD4A, PIK3CD, ADAMTS12, FADS2, COL12A1, TTLL10, EPG5, IKZF3, CDCP1, PHYHD1, SCAI, METTL8, CNR2, ACAD10, FNBP1, AXL, GLIS1, NCLN, RCC2, GATAD2B, STARD3, MBOAT2, UVRAG, RSBN1, ZNF782, FGF2, HIP1, MECOM, PTP4A3, EPS15L1, WDFY3, CNNM4, PVR, CDC42BPA, SEMA4A, RHD, LRP11, NBEA, DUSP16, MAP4K1, ZC3HAV1, PRRG4, ZNG1F, SHCBP1, KCNK2, FN1, PERP, APOBEC3G, TSPAN9, CHLSN, INSRR, S1PR4, WDR90, IRS2, CCNY, STEAP1B, SWAP70, ATP8A1, RNASET2, HCN2, AFF1, IL3RA, ADGRG6, TGFB2, MYBL2, TNFRSF13B, JPH2, IFI35, NCKAP5, STRA6, FBLN1, TGFA, MAGI2, PIP4K2A, ADAMTS4, SPATA32, FHL2, PRKAR2A, KLHL18, HMGA2, CELSR1, AHRR, P3H2, BAIAP3, TP53BP2, TARS2, NR2F1, CA14, KPNA2, LPAR1, BEGAIN, FCGR2B, MITF, PARD6G, PIP5K1B, TVP23C-CDRT4, PBX3, LMBR1, UBASH3B, BIK, ZNF787, DENND6B, USP46, VEPH1, DPYD, PEX26, ZSWIM7, FRMD5, PRX, CAMSAP3, RBM38, COL5A2, EFNA5, ANKRD33B, SLC25A42, SYT1, STIM1, RLF, TTC7A, ZNF512B, SLC20A2, CBFA2T3, HS3ST3A1, EXOC6B, TAGAP, ASMTL, ALCAM, ELMO1, CMC1, PRR16, POLR1B, CHST12, VIT, CDH2, EED, BAIAP2L2, TMPRSS9, PRMT1, GDI2, RBPMS2, ZNRF3, WFDC9, UTP25, DUS2, CCDC88C, SLC6A6, DCLRE1C, CEP112, BRMS1L, RALGDS, FBN1, STAG3, ITGB1, PARVA, IL12RB1, TAMM41, GFOD1, MYLK, QPCTL, UNC13B, AHDC1, CBR4, USP30, SOCS5, CAPN2, SMAD6, HJV, POTEG, FAM53A, ARHGEF7, PREX1, TMOD3, ZNF804A, RBM47, SLCO4A1, GPI, WNT5B, CLEC17A, ARHGEF1, LRP1, ANKH, RNF169, NLRP6, CNTNAP3, RPS9, DPYSL2, MAP3K13, LRRC47, ADORA2B, FAM120B, HAVCR2, EGFR, HDAC4, CFAP74, NPC2, CHD7, PIK3R5, DTD1, NLGN1, CACHD1, LCE1B, DGKD, MAN1B1, TCTN1, LRRK1, PLPP3, BCAT1, BICC1, FCHO1, CEP43, LPCAT1, KCNT2, MPPED1, TLE4, SLC37A1, ME3, IL21R, CLSTN3, HOXC4, GAS6, UBE2L6, FIRRM, COQ8B, FAM117A, LOXL3, ELF1, TSKU, ZSWIM6, ERMP1, MRPL11, COL8A1, GRIN2D, EPHA2, KIRREL1, NUB1, NFKBIE, SYK, GPR153, PCLAF, FCHSD2, GOLGB1, CDK11A, LAMB1, ANXA8L1, UBE2O, RCSD1, SLC27A5, RNF19A, FYTTD1, DNMT1, MICA, MYL5, MLLT6, SP140, FDXR, ANXA5, FBXO10, SELENOT, SART3, NEURL4, SRSF5, BIN2, CCDC80, EBF1, CTRB1, BCAS3, CCR6, GART, FAM171A1, SLC2A5, KRT7, CYB561D2, STAT1, ARHGAP45, SCAMP5, FANCA, PACSIN1, ECHDC2, WDFY2, RUNX3, RASAL3, FOXO3, ATG9B, PIK3R2, ITGA3, NCK2, SDC4, MTCL1, MCC, ADAMTS15, THEMIS2, SUB1, DEF8, GP6, MFNG, RASAL2, VASH2, MEF2B, PXN, SEC14L1, SCARB2, UPK3A, SHC3, ZMYM2, GAS7, LEPR, GALNT13, RHBDF2, BCAR3, MEIOB, RCN3, ITGA1, ZDHHC22, NHS, ANO6, ALS2, ZYG11A, RILPL2, BICRAL, VPS36, SAXO5, SIDT1, PI4KA, DAAM2, SVIL, DHX37, ZNF169, FLT1, GNAQ, MME, TAF1A, GATA3, PLEKHG3, FMN2, SMAD3, TRAPPC9, SLC35F2, RASSF2, PLD3, PPM1K, HEATR5B, UACA, GSTM1, TMEM115, DGKQ, JAK3, TBCD, ADCK2, PDE4A, PIP4P2, FLNC, GPR141, WDR76, TEX14, HOXA9, SH2D4A, ADIPOR2, CORO6, MAP2, PPARD, MX1, WBP2NL, CHRNA6, EMID1, BRI3BP, ATP2B4, ACVR1, PPP1R9B, ACSF3, USP28, TESK2, CDHR5, HLA-DRA, CRIM1, MSRB3, CASP10, GNG7, KMT2D, TG, SLC26A1, DOCK6, TGFBI, INSR, CCND2, PXDN, SNX29, NCOA3, KIF6, CNOT12, PIK3C2G, THSD7A, JSRP1, FBXO32, RETREG3, POTEJ, ADAP1, CRTC3, PHOSPHO1, LTBP4, IQSEC1, SPATA21, TRAF3, HEBP1, COX19, PTPRJ, TPD52, IRF8, TBX1, MRNIP, SPATA6L, TOM1L2, RHEX, TBC1D22B, ZNF506, SPTBN1, SRGAP1, AGAP4, KIFC3, SDC2, PGM5, RAB4B, ATP11A, SLC51A, LPAR5, LGMN, PSD3, GRIN2A, PLEKHG6, TP73, MYH9, SLC35D1, A4GALT, MOB3B, TGM2, RBFOX2, AK4, NUDT3, SCUBE2, SUSD6, ZNF398, TEDC1, MBP, ZNF474, FERMT2, KIF1A, FAM78A, MAD2L1BP, CEACAM21, VPS16, LRRC14, RNF135, FARP1, TTLL8, ATR, CD82, LOXL2, CRLF1, PLEKHA6, MYO9B, PPM1N, CYP2A6, OR11A1, LGR4, KIF7, TAPBPL, TMEM161A, EPHA3, DENND2D, KCNT1, TMED8, NEK11, TMC8, TMOD1, TTYH2, FBXO24, ZNF347, SLC2A6, NTN4, BCL11A, PLEKHA5, GCDH, CRMP1, ANXA8, ITGAL, LMO7, MDGA1, ERV3-1, TCF20, SNX8, AMOTL2, VCAN, AOPEP, ATP8B3, RIN3, KLF7, ARRDC2, GABRB1, ELAVL3, ITGB2, DZIP1, SMURF2, TBC1D9B, DOHH, SEC24A, EDIL3, RTN2, ESM1, STAT3, CFAP298, TNPO3, AFAP1, PHTF2, NPAS2, MYO1G, PSMD2, LMNB1, BORCS8-MEF2B, CD9, SYTL5, THAP3, PPP1R13L, HMCN1, SPIN1, RAD9B, PHETA1, GPR137B, TIPIN, TRIO, LCK, PHLDB2, ALX1, PIK3R6, EVA1C, LTBP1, NDST1, ING3, MLC1, MASTL, LY75, LOXL1, FOXP1, AMN1, ADAMTS9, PLCXD2, SUMF1, SLC25A10, SRPX, THRB, VAMP8, POTEC, STEAP3, NXN, LRIT3, PCNT, CCDC85A, PRKCA, FBXO16, MMP17, PRORP, ARHGEF28, PXDC1, PRKAR1B, NIPA2, CEMIP, MCRIP2, APP, MTMR14, LY9, ACOXL, ETV7, ACTN4, SH3RF1, PDE1C, KLK1, CARD11, MED15, PLXNA2, CCBE1, SEMA3A, ESPN, MAP4K5, FBN2, BMPR1B, ZNF140, ZNF721, TRAF1, ZRANB3, DISP1, NR1H2, ZCCHC7, SEMA3D, ARL10, ASAP2, SCN8A, TCEA2, ZC3H6, LCP1, ZNF318, ANKLE1, ITGA2, LAMC1, POU2AF1, PRKCD, GAK, ZSCAN21, ITGB4, CFLAR, DZANK1, CNTNAP5, ZNF20, ZFP90, ZFPM1, SCAMP2, ARHGEF18, CD27, TSPAN7, MTAP, HM13, AIRE, KDM2B, KCNC3, CD22, DGKZ, TBC1D2, UNC93B1, FRAS1, CYB5R1, HDAC9, P2RY8, SERPINH1, ANTXR1, SLC2A4, TEC, PRKRIP1, IRF9, ITM2C, MED27, RHOH, KRT80, ACO1, STK10, TMEM131L, NPIPB15, C1orf198, NPSR1, SMC5, DNER, SLC4A4, ZDHHC7, STRBP, ALDH1A3, MRPL33, DHRS3, PCNA, RGS4, FMNL1, TCF3, THBS1, LAT2, FSIP1, ABCA13, KDM4B, MELTF, OPA3, MINDY2, VANGL2, CNOT10, ATG2A, RADIL, HLA-DQB1, PARVB, IL17RA, GLI2, THSD7B, ZNF618, EFHC2, ALPK1, ITPRID1, ROR1, LRRC24, RPGR, HSPA12B, EIPR1, ATP6V0A2, SLC16A14, PACS2, ITGB7, GRB2, SMAP2, SFMBT2, KMT2C, NGF, RASSF8, ARHGEF10L, FCMR, SUGCT, ATP2A3, MAP1B, LGALS9C, TICAM1, IMMP2L, GLCCI1, QPRT, HERC1, PCDH9, RUNX2, NRIP1, DAB2, SORBS3, CAPG, GLDC, SATB2, KCNS3, PRPF6, SLC23A2, IFNLR1, CNN3, RELB, CLSTN1, NRP1, KREMEN1, IL40, ARPC3, MEF2C, MYO1D, CD226, ELF5, SMCO4, MTSS1, UBAC2, CCDC88B, WWOX, AZI2, ADAM9, HERC3, PSMA8, ATG16L2, TMEM94, P2RX1, DGLUCY, SH2D7, WWC1, RDH13, WDR20, BLK, MALL, SPARC, RFX8, AREL1, APBB2, ST8SIA4, CRYZ, ARHGAP5, ZFR2, MAP3K5, MGAT3, IL10RA, MAST3, KCNH1, PTPN6, PRKCI, MTDH, RBP1, SIGIRR, CCNE1, KBTBD11, TPM1, ITGA5, ETFBKMT, MSH6, SORL1, ZNF490, AMOTL1, MCM5, MCCC2, RFTN1, RNF144B, RMI2, TLN2, CYTH1, DEPDC5, GLI3, RABGAP1L, PDPR, ACAP1, TXNRD1, IQCJ-SCHIP1, ZNF778, RAP1A, GM2A, GRIN1, IGFBP7, SAMD13, FLII, CAV1, CD74, DENND1A, ZNF93, BAIAP2L1, CERS4, POU2F1, NUCB1, RBMS3, C1GALT1, IQCE, KCNH7, TBC1D3B, ARID3A, LYN, TRAPPC6A, SHH, ATP9B, NLRP7, CDHR2, TEAD1, DCAF15, TENT5B, EHMT1, SNX10, FMN1, SEMA3C, STXBP6, KRT33B, BABAM2, DVL3, C6orf89, SSH1, SYNJ2, TFPI, ATP8B1, SIN3A, AIFM3, F3, ANXA3, TYW2, GPR157, TMEM198, SLC15A3, NRXN2, IFT22, ARHGDIB, SEMA5A, HPCAL1, IKZF2, HVCN1, DCLK2, NPHS1, CD300A, MOK, ZNG1A, HCK, DPY19L4, ZDHHC14, VAV2, SREBF2, KCNK3, BTG4, FBXO11, CCNG2, PDGFC, DENND2B, MAP4K4, APOBEC3D, ATXN10, SGIP1, MSLN, RAI14, NEDD1, ENTPD4, TPD52L1, NOTCH2, DDAH1, WWC2, MET, NOD2, USF2, EXT1, WNT6, AGPAT3, LMTK1, JAML, DEGS1, ARHGAP35, ZFP3, COL16A1, BMPER, PSD4, HLA-DPA1, LAMP3, CASP6, REXO2, VWCE, DHTKD1, PBX4, ZBTB7C, FOSL2, DOCK5, PRPF40A, PRRG2, ANXA2, GCC2, COL4A1, PTPRU, DENND1C, PLCB4, ZNF692, NEDD4L, MAGI3, TSPAN5, AJUBA, EVX2, EPHB2, SNED1, KCTD10, RAB8A, CASR, OTP, TLE1, AK5, CREM, KRT86, CORO2B, PEBP4, MYO5C, ABI3, BMP1, ACVR2A, SLIT3, EVPLL, C9, DYNC1H1, COL9A3, CPOX, LSR

Column: 41587_2022_1551_MOESM3_ESM.xlsx-Table_S2b-Unnamed_4
Caption: Strand-seq library preparation could represent a readout to allow functional characterization of SVs (Fig. **1**)  Supplementary Tables 1–17
Genes (1416): TTC7A, SLC12A1, ATR, ARL6IP5, SEC62, CFAP54, BNC2, CNR1, CSNK1G2, CEP290, CFAP418, SPEF2, GALK2, FAM91A1, KCNK2, BAIAP2, MARCHF1, EPS15, CTSB, UNC79, DPP4, ELOVL6, TNPO2, SPIDR, PI4KA, CARMIL1, CAMKMT, DDX19B, ABCA13, SPP1, TTN, AP3B1, CD34, ARL13B, POT1, AGAP3, DZIP3, TRABD, ROR1, MORN1, FBXL17, RANBP17, SHC4, RNF180, EDNRA, GRM3, FGD1, CTNNBL1, TAFA2, CTCF, GNAT2, TTC29, LRRC8A, DAND5, TLL1, KCTD5, GUCY1A1, CARD11, NUDCD1, CEP85L, ZC3H6, GPM6A, GIGYF1, SHCBP1, ZNF217, UNKL, POMGNT2, MSANTD1, WIPF1, MATK, ACTB, LGR4, KIFC2, KLHL5, CCDC38, MRPS21, DNAH6, MCC, EEF1A2, SH3RF2, MISP, CTU2, THEMIS, THBS1, DSE, ZNF791, TIMP2, NOL9, P4HB, COLGALT1, PDE4B, CWC27, GALNT13, DEGS1, NYAP2, AZI2, MYH15, CHLSN, ADAR, STK11, LASP1, WDR7, MSLN, GALP, SAMD12, DTWD1, SRBD1, UBE2E2, FGGY, DAB1, STK39, RADX, CASZ1, CREB3L3, MAPDA, TELO2, PARD3B, APLF, PRR5, ZNF701, GNAQ, CADPS2, LRRC7, TFAP2C, PMP22, CDC42EP4, TNC, SNRNP70, DTL, PKN3, EPHA2, DNAH14, GPR39, RIGI, ADAM32, ZC3H7B, TTC23L, AMMECR1, PRELID3A, VRK1, DAGLB, PGLS, IL23R, UBE2R2, TPR, COL5A1, QTMAN, PLD1, RPGR, TPM1, SLC38A12, SCUBE1, MYO1D, SGIP1, SLC25A41, FBXL7, CNTRL, GNGT1, EXOC6B, CD300A, CFAP74, HDGFL2, VAV3, AFF1, CFAP69, MAN1A2, CDC14A, AOPEP, TBC1D2, CCNG2, ZNF804B, PCM1, ETV1, CADPS, FAM227B, PHLDB1, DPAGT1, LRP12, FANCL, COQ8B, SKAP2, CMSS1, INTS12, PDE7B, CYP2J2, TTC21A, AGBL3, FOXP2, ITGA2, FLACC1, THSD4, FAM110A, UBALD1, NOMO3, ADGRL4, SPRED1, OPA1, DGKB, ARFGEF1, IFT20, BDNF, CHSY3, PDE4D, NPLOC4, DENND2B, AHNAK, GSR, SNRPC, SERGEF, TTLL1, ARHGAP22, DTWD2, POLG, ANKRD31, PIP5K1C, PKNOX1, FAAP24, BLMH, ZNF785, ZNF433, FSHR, MLXIPL, WDR49, TEX9, PPL, CLDN16, THSD7A, WNT2, RABGAP1L, SYTL5, EIF6, COL28A1, HNF1B, NFIX, TYR, HIBCH, EME2, ARAP1, NEGR1, ACBD6, NOVA1, SLIT3, POU6F1, SESN1, ADCY10, LRP5, BRD10, DPP9, TBC1D1, WDFY3, PTGES3L, FAM171A2, SH3RF3, RASSF3, USP24, CDH18, RRP9, ST3GAL4, FLNA, CHCHD3, VCF2, COX19, TICAM1, ZCCHC10, SELENOO, SNTG1, NR4A2, UNC13B, TG, POLR1C, COL4A3, CLIP2, POU6F2, COL6A1, MATN2, SCIN, LAMB1, RPS6KB2, PRSS23, ADGRL3, SCAMP2, DRC11, LRRC9, PTPRN2, MORC4, KLRF1, NME7, C1orf141, OPRM1, LDLR, TYMP, IQGAP3, CTTNBP2, ZNF804A, DDX60, IQCE, PIK3R1, PDE11A, ATP9B, IGF2BP2, GPAT3, QSOX2, ZNF154, CA5A, PIK3C2G, NACC2, LEPROT, GALNT11, GRM1, SPSB1, AFG1L, NQO1, FAM174A, LMNB2, DNAJB5, CMIP, MRTFA, TRPC1, HPF1, SLC5A11, EVC, SYT1, PTCHD4, KIAA1328, NUBPL, COCH, SLF1, KRT37, MBOAT7, DOK6, TRIM11, SFRP1, EXOC4, TK1, LANCL1, ARAP2, TSPAN13, ZNF512B, METTL15, CPA4, ANO5, SUN1, MEIS1, NREP, MMD2, METTL16, CLASP2, UNC5D, RAD51B, NYX, FRK, TMPRSS9, SCFD2, ALKAL1, MED16, EPHA3, FAXDC2, TMED7-TICAM2, GLIPR1L2, PIK3CG, CRB1, RICTOR, GPC1, CNOT12, CELA2B, TLCD4-RWDD3, GPHN, CHTF18, ZIM3, ISG20L2, PTPRU, DNAJC24, TANK, GAGE10, ZNF385B, PLVAP, DCLK2, FMN2, SLC38A2, NME8, PCDH15, BMP3, TMEM161A, VGLL4, NID2, GSE1, TLE2, EEIG1, PDGFRB, LRRC4B, PLCB4, KIF19, RBMS3, MAP2, PCDH10, CDIN1, CD96, NWD2, GRID2, RALY, BLTP1, KLHL27, IQCJ, NLK, CREB3L1, SEC14L1, WDR62, TMEM268, ZNF600, NBAS, MAST4, GNG2, SCFD1, AJAP1, COL21A1, IQGAP2, HPD, PLAGL1, SMARCAD1, ATXN2, ABLIM2, KCNIP4, ACHE, PAWR, MMS22L, SLC52A2, PTGR1, CEP164, IFT57, CD47, ELL2, AGMAT, ATG10, MEI4, DAW1, TGFBR1, NARS1, MTCL3, SERINC1, MED31, DDOST, ZNF675, RNF166, ZC3H18, GALNT3, TBL2, VCAN, VEPH1, IMPA1, MARCHF6, MAP3K13, CDK4, ZNF845, NLRP13, RNF216, TFB1M, NEB, BIK, NLRP2, CACNA2D3, ZMYND19, LZTR1, SNRNP48, PRDM7, PTPRK, MED23, SLC27A5, TBC1D8B, CDH10, CRPPA, TP73, ABCA7, USP40, SLC4A10, SLC5A8, C22orf23, ACSS3, TTC28, NOS1AP, SERP1, CFAP20, ATXN10, DCTD, COPS3, NPAS1, RPUSD1, ELP4, SMAD7, TMEM202, VSIG10, CDC45, PPP1R16A, NKAIN2, DOCK7, LRP2, ARHGAP26, BTBD9, EFNA5, ATL1, ST7, MSRB3, CNTLN, ZNF91, ATF6, SLC35F1, CXCL12, MYBBP1A, PPM1J, ZNF407, ANKRD36, DNAJC6, EMILIN2, TNNI3K, VRTN, PCSK1, UBE2D2, APC2, PPP1R13B, RPL22, POLR3B, SYCP1, EMCN, NME6, SCML1, KYAT1, ACTN1, RAB11B, ADA2, TGM2, TUFT1, FILIP1L, CNGA3, MYH9, CD36, NIBAN2, MSH4, SLC22A23, SNAP91, UBR3, AFF3, PTPRC, DHCR24, SSPN, GPR143, NAA60, PRR5-ARHGAP8, PTPN6, CFAP77, BICC1, CORO1C, LMTK1, ZMYM4, TIGD5, TPM4, TPTE, ST3GAL6, FAAP20, SATB1, PES1, KLHL26, ZPLD1, MAST3, FPGT-TNNI3K, RAB4B, FASN, PRMT7, HNRNPM, DTNB, RCHY1, COL24A1, VCAM1, SPC25, MRPS28, JAZF1, CLDN11, OXR1, SEM1, SUCO, ASCC3, CYFIP1, ASXL1, PDE8A, BCAR1, HPCAL1, TEPSIN, MARK4, ARHGEF18, EDA, GABRB1, NCKAP5, NRG2, PCNX1, CFAP299, ADAMTS3, ANO10, HGF, SLC35F3, RGPD4, CNNM4, STXBP5L, CLU, SUMO3, RADIL, FOXP4, DNAAF1, HHIP, SRPX, RIMS1, TENM2, RAPGEF4, CHRM2, ZNF132, NLRP7, CNOT2, GRHL2, GLI3, ANTXR1, NEDD8-MDP1, PHC2, RERGL, PEX5L, CSRP2, GDAP2, NFIA, CTDNEP1, KLKB1, SSB, TNFRSF10B, EXD3, PSMD3, ENO1, ERGIC1, SH3RF1, DECR1, MTX2, DENND11, PIEZO1, LHFPL3, BCL2L15, ATP1A3, ELMOD2, ATG5, OGDH, CBR4, CCDC170, POLA1, TMEM108, NEMP2, ZSCAN21, NUSAP1, HACD2, CDH9, G6PD, CSRNP3, SUPT3H, KLHL32, DYNC1LI2, NEK11, CDHR5, CUX1, PPP1R1C, LRP8, ARF1, MMP26, ITLN2, SLC27A6, FRAS1, RUSC2, GPT2, TPK1, ELMOD1, HOXB7, GLRA3, NXN, STK10, CDHR2, RCN3, MROH1, ARHGAP20, SAMD11, LRRC49, AZU1, HDAC9, CEP112, HMMR, ADGRL2, UQCRH, ZNF329, SLC6A17, LEPR, GFOD1, MRPL3, SAE1, MAGI2, MAN2B2, MTSS2, CTBP1, TRIP4, SSBP2, PRELID2, PARP8, NUP98, TALDO1, PRR12, TRIM72, CCDC171, TJP3, MMP17, ROS1, TGFB1I1, IMMP2L, ITPR3, S1PR3, CNTNAP2, LTBP1, SNX4, CLIP1, ALCAM, FSBP, ALDH1A2, GALNTL6, PRR16, PISD, ZC3H3, PLEC, PTK2, TMEM178B, ZNF506, ATP6V1E2, CDK1, ZNF789, UBE3B, ZNF93, DEF8, HMGA2, ETV6, ARHGAP6, AGTRAP, RFX8, SEMA4F, MARCHF3, RNGTT, SNX7, ERG, CDH8, NEK1, GTF2IRD1, RSPO3, C1orf54, MYO1F, GPR137C, GNG7, NKD1, ICAM5, MTERF1, MID2, KCNH7, GFM2, POU2AF1, PCBP3, TOB2, CTCFL, PARG, ANK3, STARD10, SYPL2, CCDC18, RANGAP1, NIPAL2, ZNF490, SPIRE1, CAPS2, CFTR, CLASRP, ZNF24, SKI, ODF2L, HOXB9, OR5V1, XRRA1, HS3ST5, DYNC2H1, LARP7, NR3C2, CD2AP, USH2A, WDPCP, WIPF3, PALS2, IKBKG, INTS1, ERCC6, PAGE5, TMEM232, RUNDC3B, PAQR3, ONECUT2, ARL15, LRRC47, PRR4, HYCC1, HOOK2, MTBP, ARFGAP1, ATP4A, ZNF618, CYP39A1, DMD, LTA4H, OPN3, TSPAN4, FAM81A, TOX4, PALM, OLFM2, AUTS2, SMARCAL1, GNAI3, RAB30, MCTP1, CNFN, NEDD1, CALCR, SBNO2, LMTK3, COL1A2, TRPS1, ANKRD11, GLIPR1L1, KLHL34, CLDN4, MED15, STK3, MYLK, ERCC6L2, ADAMTS9, RHOJ, SATB2, SLC3A2, KIR2DL3, MUC6, UPP2, TNKS, HOXC4, LAPTM4B, TTLL11, MCPH1, ZNF787, DOP1A, GRM5, C4BPA, SLC25A45, ATP9A, ZNF774, ITGA9, TKT, LAMA2, TAFA5, PKIA, ERC2, DCDC1, TTC6, ZNF678, WFDC9, PAX8, ZNF800, ATP8A1, GRIA2, CSF2RA, AP3D1, HMGCLL1, SWT1, SNRK, SLC44A5, NIT2, AFTPH, LGR6, SPOCK3, CDC26, VIT, LPCAT1, KCNC3, BRWD3, ARHGAP32, MYRF, PTPN11, NT5DC1, CRIP2, RSRC1, PPP1R13L, RUNX2, RAD54L, KRTAP19-3, HAVCR2, SNX19, PCSK5, RGS14, DPYD, CEP295NL, IFIH1, PDGFA, CDCP1, GLCE, LIFR, PEX3, CEP128, BABAM2, CSNK1G3, TAF2, FADS2, CRISP1, STT3A, IQUB, HAGH, IMPG2, RPL37A, NTNG2, NEDD8, EDIL3, AHI1, SUMO2, EFR3A, AIM2, MEOX2, EEF1G, NFIC, PGD, MAGI3, CYB5R4, ATAT1, LSG1, ZNF276, RNF126, MAGEA4, CCDC25, IQCH, PPM1L, GSTCD, STPG2, ARHGEF12, MPIG6B, ELAPOR2, MMP3, TDRD7, RTN2, SLC22A16, EAPP, BCAS3, IL1R2, SEMA3A, MECOM, CCDC30, CLSTN2, OOSP2, SPPL2B, TPRG1, TNIK, SMAD5, ST8SIA4, MAPRE2, SUMF1, EDN1, PLCL1, NPAS3, STAU2, TMEFF2, PAG1, CCBE1, REXO1, SLC16A10, IMPA2, ULK3, CSTPP1, CEP57, TNRC6A, ADAMTSL1, SART1, TANGO2, FAM229B, DGKZ, ABCC1, CACNB4, RFX3, KPNA6, RWDD3, SLC4A4, PCSK2, DNAJC13, MYL4, SLC30A10, INTS11, FAM151B, SCN9A, SORCS2, TNRC18, PIAS1, ATP2B4, ZNF253, SCAND3, RBFOX2, TNS3, RIMS2, SNCAIP, FBXL18, SLC22A10, ERCC2, NCLN, KIAA0825, TAF1C, ZNF385D, PRKCA, TBC1D13, IGF2BP1, GNB1L, LAMA3, PRKN, ATP8B1, EYA4, PSMB7, KRT8, HSD17B4, IL3RA, FSTL5, MED27, PRPF6, SMARCC2, FSD1L, ARPC1B, CKLF-CMTM1, MAP3K9, KIF6, CWH43, MYO9A, SCAPER, SYCP2, RABL6, FBXO46, SELENON, TGFB2, BRSK2, KIF13B, CAPN15, HMCN1, GGH, ZBTB7A, HIVEP2, SLAMF7, KCTD16, PDCD6IP, QPCTL, NEXMIF, POM121C, ASPSCR1, SLC25A27, PPP1R14C, SNX13, PDE5A, WDR41, SLC30A8, CILK1, CFLAR, HEG1, ARHGAP4, CEMIP, FNDC8, CRMP1, NPAS2, TMEM200A, CGNL1, MED12L, ICAM1, CNTN4, NANOG, ACP7, CCDC149, BRINP3, ZFX, TRMT2A, RGS11, NUS1, RPS6KA6, ERBB4, GTF2I, VPS13C, IGSF6, TRHDE, RARRES2, TMEM131, KCND2, LYSMD2, METTL13, S100A11, VRK3, RBMS2, WDR35, RHBDD2, KLF15, FLNB, RAB11FIP3, INO80C, C16orf96, HMX1, BCL9L, CFAP44, MAN1A1, SLC8A1, BCL7B, AP3S1, RGS6, PPP1R1B, TMEM106B, CACNA2D1, TBC1D5, GGT5, GPAA1, GLDC, GULP1, ZNF451, NAA10, LEKR1, CFAP91, ITPA, DEFB124, IDUA, IRAK4, LAMA5, MAD1L1, GNAL, NFXL1, UBE4B, MARCHF2, NTNG1, DISC1, ADAMTS20, EPHB2, ABCC3, DGKI, KCNH1, PRKCZ, PEX11G, RGS9, USF2, SPHKAP, VAC14, GRIN2A, PTCD2, IGSF9B, FMNL2, TMEM131L, ARMC8, PDS5A, RBMS1, ADAM2, ATP6V1E1, PRPF8, SLC6A6, VPS13B, C1QTNF6, FAM3C, STAG2, RAVER2, SAMD13, COMMD10, ARPC1A, NCAM2, MORF4L1, ABI3, FAM13A, BCKDHA, BCAS1, SPSB2, PPP2R2C, CERCAM, MACF1, FYN, SOX6, GALNT1, CHRM3, GRIK3, MAPK8IP3, PKIB, AKAP7, LHFPL2, ROPN1, KLHL25, HOXC6, FBLIM1, CCDC91, ELAVL1, KRT72, ZNF782, BMP2K, GALNT17, TMED3, CAMK2D, ABCA3, CASK, ULK4, UBE2J2, ZNF277, NTRK2, MAGI1, DNAH7, MNAT1, ZFR2, EPB41L5, C12orf56, ZBTB46, PLOD1, ELP1, BCL9, AMOTL2, PHIP, FAF1, ADAMTS5, DENND4B, TRAPPC9, SLC7A11, CDH4, CCDC62, CDA, RBMX, NDST3, THRB, RTN4IP1, ENO2, BRAT1, TMEM94, JAK2, ABCB1, THSD7B, ELFN2, PTPRM, RBSN, FCSK, UCHL1, KCNH8, RNF169, LRRC66, PRKRIP1, WNT7A, S1PR5, ARHGAP42, TM7SF3, DENND1B, CAPN10, RHOU, ARID3A, FAAH, ITPR2, EIF3L, MYO9B, ADAMTS19, ZDHHC11B, DNM3, MADCAM1, FBXW7, TNFAIP8, XPR1, GABPA, TONSL, VMP1, SPC24, TIMELESS, MRE11, ACTN4, CYTH3, MAPK10, TMEM117, TBC1D19, NCOA7, CYBRD1, BAZ2B, STAC, ERCC1, VWC2L, SLC16A5, LARP4, WBP2, TMEM87B, SQSTM1, SIN3A, LBH, GOLGA3, BMPR1B, DGKE, INTS6L, RPL23A, APOL4, RPS6KC1, MFSD6, BET1L, EFHC1, SEMA7A, ASB4, BAALC, ABCB4, RBM47, HIP1, FKTN, EPHB1, HIGD1A, CLPTM1L, TRPC3, SCN1A, STK31, MORC1, HSPA4L, RELCH, ZNF880, PSMD5, FADS3, RANBP1, LRRTM4, ATP6V0D1, GMNC, CELF4, TCIRG1, PTH2R, IPCEF1, CASKIN1, LRIG1, PCNT, ZNF347, PEAK1, PAGE1, PHKA1, SLC25A25, IL17REL, PAK5, RAB3C, KCNG3, IL1RAP, POLRMT, ZNF133, GAS2, MLPH, PTPN13, HMG20A, GRM8, RNF4, KCNQ5, HCRTR2, ODF4, SLC41A2, ZNF418, CFAP47, GLS, TMC6, TFPI, CDK14, KCNT2, SRFBP1, PRKCE, FBN2, ADAMTS12, CACNA1H, BAZ1B, SLC5A5, PNN, GAREM1, TRIO, SPAG16, MVK, ZBTB40, NHS, EFCAB14, PGCKA1, ST6GALNAC3, REPS2, CEP350, TXNRD1, EHD2, THADA, NAALADL2, LHX1, ZBTB20, FOXK1, EML6, HECW2, CDH15, SLC8B1, GHR, TRDN, ANKLE2, JAG2, NDUFB7, AHNAK2, DCAF4L1, BTBD2, EMC10, SPIRE2, SLC35B3, MPPE1, CISD3, MET, MTMR14, PAM, KLHDC4, FHOD3, EPHA5, LPAR1, PTPRZ1, AK9, SPNS2, NRXN1, MBD5, PRDM5, EPS15L1, AGRN, G6PC3, PRKG1, HSPG2, AKAP19, RGS21, MTMR9
